Paper: PMC11565640 (part 1 of 3)
Source: Rummagene, which extracts columns of genes from supplementary tables. Genes are given as human symbols even where the study used another organism, and not in the table's order.

Column: jf4c06867_si_001.xlsx-AFT_DEGs-up-1705
Genes (1057): AASS, ABCA9, ABHD3, ABHD4, ABI3BP, ACACA, ACACB, ACBD5, ACKR4, ACMSD, ACOX1, ACR, ACRBP, ACSBG1, ACSL1, ACSL6, ADAM19, ADAMDEC1, ADAMTS12, ADAMTS17, ADAMTS19, ADAMTS2, ADAMTSL1, ADCK5, ADCY7, ADGRA1, ADGRB1, ADGRB3, ADGRD2, ADGRF5, ADGRG2, ADGRG3, ADORA3, ADRB2, ADTRP, AGBL2, AGXT2, AIG1, AK7, AK8, AK9, AKAP13, ALDH6A1, ALDOB, ALOX15B, ALOX5, AMER2, AMER3, ANK1, ANK3, ANKDD1A, ANKIB1, ANKRD22, ANKRD60, ANKS4B, ANO6, ANO9, ANOS1, AOAH, AOX1, APBB1IP, APC2, APCDD1L, AQP9, AREG, ARHGAP20, ARHGEF1, ARHGEF3, ARMC3, ART1, ART4, ASAP3, ASB2, ASH1L, ASTN2, ATAD2B, ATCAY, ATP10A, ATP10B, ATP13A4, ATP2B2, ATP2C2, ATP6V1G3, ATP7A, ATP8A1, ATRN, AXDND1, B3GALT2, B3GNT5, BANK1, BCL11B, BFSP1, BHLHA15, BHLHE23, BLACAT1, BLK, BLTP1, BMP7, BMPR1B, BRSK1, BSN, C11orf16, C1QTNF2, C4A, C5AR1, C6orf132, CA13, CA4, CA8, CACNA1D, CACNA1I, CADM3, CALHM4, CALHM6, CALN1, CAMK1G, CAPN6, CARD11, CARNS1, CASK, CASS4, CASZ1, CAT, CBLN3, CBX7, CCBE1, CCDC169, CCDC17, CCDC33, CCDC39, CCDC57, CCDC60, CCDC78, CCDC80, CCDC83, CCDC9B, CCKAR, CCL1, CCL17, CCL5, CCR2, CCR4, CCR5, CCR7, CCR8, CCR9, CD14, CD180, CD1C, CD2, CD244, CD247, CD28, CD3D, CD3E, CD40LG, CD48, CD5, CD6, CD72, CD74, CD83, CD86, CD8A, CD8B2, CDH1, CDH15, CDH20, CDS1, CDS2, CELF2, CEP57L1, CERS1, CERS4, CFAP251, CFAP263, CFAP57, CFAP73, CFH, CHAD, CHODL, CHRDL1, CHRDL2, CHRNA10, CHST8, CIDEA, CIITA, CLDN8, CLEC3B, CLMN, CMKLR2, CMPK2, CMYA5, CNTN1, COBL, COL15A1, COL17A1, COL20A1, COL26A1, COL28A1, COL3A1, COL4A3, COL4A4, COL6A6, COLEC12, COMP, CPA2, CPAMD8, CPEB3, CPED1, CPQ, CPZ, CR2, CRAMP1, CREBRF, CREG2, CRTAC1, CRTAM, CRY2, CRYBG2, CSF1R, CSF2RB, CSF3R, CST3, CST7, CSTA, CTLA4, CTNND2, CUZD1, CX3CR1, CXCR4, CYBB, CYBRD1, CYFIP2, CYP11A1, CYP2D6, CYP2U1, CYP3A4, CYP4V2, CYP51A1, CYSLTR1, CYSLTR2, CYTH3, CYTH4, CYTIP, DACT2, DAPP1, DBX2, DCLK1, DCLK3, DCSTAMP, DDX3X, DDX60, DEFB4A, DEGS2, DENND11, DEUP1, DGAT2, DGKQ, DHCR24, DHCR7, DIRAS2, DKK2, DLEC1, DLGAP2, DMRT2, DNAH1, DNAH17, DNAH3, DNAH5, DNAH9, DNAJB13, DNASE2B, DOCK10, DOCK11, DOCK2, DOCK4, DOCK8, DOP1B, DPF3, DPP4, DPT, DPY19L3, DPYS, DRD2, DSC1, DSG2, DUSP3, ECM2, EDIL3, EDN3, EFCAB11, EFEMP1, EFHC2, EHBP1, EMILIN2, EML6, ENPP2, ENPP3, ENTPD8, EOMES, EPB41L1, EPB41L3, EPB41L4B, EPHA3, EPHA8, EPSTI1, EPX, ERICH3, ERICH5, ESR1, ESRP1, ESRP2, ESRRG, EVI2A, EVI2B, EVPL, EXOC3L4, EXPH5, EYA4, FA2H, FADS1, FADS2, FAM13B, FAM149A, FAM167A, FAM180B, FAM20C, FAM222A, FAM81A, FAM81B, FASLG, FAXDC2, FBLN2, FBLN5, FBN1, FBXO32, FDFT1, FDPS, FER1L6, FGF10, FGFR2, FGFR3, FGL2, FHAD1, FHIP1A, FHL1, FLT3, FMN2, FNDC1, FNDC3B, FOXI1, FRMPD3, FUCA2, FUT4, FUT6, FYB1, FZD10, FZD5, GAB2, GABBR2, GABRR3, GALNT15, GALNT17, GALNT3, GALNT6, GAS7, GATA3, GCNT4, GDF7, GDF9, GFI1, GFRA3, GGT7, GJA3, GLIPR1, GLP1R, GLT1D1, GLT8D2, GMIP, GNAZ, GNLY, GNS, GPC6, GPER1, GPIHBP1, GPNMB, GPR12, GPR141, GPR171, GPR174, GPR18, GPR35, GPR55, GPR65, GPR82, GPRC5A, GPT2, GRAP2, GRAPL, GREM1, GREM2, GRIK1, GRIK3, GRM3, GRM8, GRXCR1, GSC, GSG1, GSN, GXYLT2, GZMA, GZMK, HAAO, HAL, HAVCR1, HCK, HCLS1, HCN1, HDAC11, HEATR5A, HELZ2, HERC1, HHLA2, HIVEP2, HLA-DMA, HMCN1, HMGCR, HMGCS1, HNF1B, HNMT, HOPX, HOXA10, HOXA11, HOXA13, HOXC10, HPGD, HPSE, HRH4, HSD17B7, HSPA2, HTRA1, HYCC2, HYDIN, ICOS, IDI2, IFI6, IFIH1, IFIT5, IGDCC4, IGF1, IGF2R, IGFALS, IGLL1, IGSF1, IGSF3, IGSF9B, IKZF1, IKZF3, IL10RA, IL12B, IL12RB2, IL16, IL18RAP, IL1R2, IL1RAPL2, IL21R, IL22RA2, IL2RA, IL2RB, IL5RA, IL7, IL7R, ILDR1, INA, INPPL1, INSIG1, INSYN1, IP6K3, IQUB, IRAG2, IRF4, IRX1, IRX5, IRX6, ISLR2, ITGA11, ITGA2B, ITGAD, ITGB2, ITGB6, ITGBL1, ITK, ITPRID1, JAK3, JAKMIP1, JAML, JCHAIN, KAZALD1, KCNA1, KCNA4, KCNB2, KCNC4, KCNG2, KCNG4, KCNH1, KCNJ16, KCNK13, KCNMA1, KCNRG, KCNT2, KCTD21, KCTD4, KCTD8, KDM1B, KDM4C, KEL, KERA, KIAA0232, KIDINS220, KIF21B, KIF9, KLHL32, KMT2C, LACTBL1, LAG3, LAMA2, LAMB3, LAMP3, LAPTM5, LCK, LCP1, LCP2, LECT2, LGALS8, LGMN, LGR5, LHFPL2, LHX8, LIMCH1, LIME1, LIPA, LIPE, LIPG, LIPI, LIX1, LOC102724197, LONRF1, LONRF3, LPAR1, LPAR3, LPAR5, LPIN1, LPL, LRATD2, LRFN2, LRGUK, LRP1, LRP4, LRP5, LRP6, LRRC46, LSS, LY75, LY86, LY96, LYG2, LYN, LYZ, LZTS3, MAK, MAL2, MALRD1, MAN2B2, MANBA, MAOB, MAP1A, MAP3K19, MAP7, MAP7D2, MATK, MATN1, MATN2, MATN4, MC4R, MCF2L, MCTP1, MED13L, MEGF10, MEI1, MEIG1, MFAP5, MFNG, MGAT5B, MID1, MINAR1, MMEL1, MMP3, MOG, MOGAT2, MOXD1, MPEG1, MPND, MPP7, MRAP, MRC2, MSLN, MSMO1, MTUS2, MUC1, MUC13, MX1, MXRA5, MYADML2, MYH15, MYO1D, MYO1F, MYO1G, MYO1H, MYO5C, MYOZ1, MZB1, NAAA, NADK, NALCN, NBEAL1, NBEAL2, NCF2, NCF4, NDNF, NDRG1, NDST4, NEGR1, NEK10, NEO1, NEURL1, NFASC, NIM1K, NIPA1, NIPAL1, NIPAL2, NLRC3, NOX1, NOX3, NOX4, NOXO1, NPAS2, NPPA, NPR3, NPY4R, NR0B1, NR1D2, NR4A3, NRIP2, NRXN3, NSDHL, NSUN7, NT5DC3, NT5E, NTSR1, NUGGC, NUP210L, NXPH2, OASL, OBSCN, OGN, OMG, ONECUT3, OPN4, OTULINL, OVOL3, P2RX7, P2RY10, P2RY12, P2RY14, P2RY6, PAK1, PAK5, PAK6, PAQR8, PARP14, PASD1, PAX5, PAX9, PCDH15, PCMTD1, PCMTD2, PCOLCE2, PCSK2, PCSK5, PCSK6, PCSK9, PCYT1B, PDCD1LG2, PDE1A, PDE1C, PDE3B, PDGFC, PDGFRA, PDZRN3, PEAK3, PER2, PER3, PEX5L, PGAP1, PGBD5, PHACTR1, PHACTR3, PHC3, PI15, PI16, PIK3C2G, PIK3CD, PIK3IP1, PKD1, PKD2L1, PKD2L2, PLA2G4F, PLA2G6, PLAU, PLBD1, PLCB2, PLCD4, PLCL1, PLD4, PLEK, PLEKHA6, PLEKHD1, PLET1, PLG, PLPP3, PLPPR1, PLXDC1, PLXDC2, PLXNB2, PMEL, PMFBP1, PODN, PODXL2, POGLUT3, POSTN, POU2AF1, PPARG, PPEF2, PPM1H, PPM1L, PPP2CA, PRF1, PRIMA1, PRKAA2, PRKCB, PRKCH, PRMT2IP, PROC, PRODH2, PROKR1, PRR15L, PRR33, PRSS57, PSAP, PSD2, PSD3, PSTPIP1, PTAFR, PTGFRN, PTK2B, PTPN22, PTPN5, PTPN6, PTPN7, PTPRC, QRFPR, QRICH2, QTGAL, RAB17, RAB39A, RAB3C, RAB3IP, RAB44, RABGAP1, RADIL, RAG2, RANBP17, RARRES1, RASAL1, RASAL3, RASEF, RASSF5, RBFOX1, RGS1, RGS18, RHOF, RIMS4, RIPPLY3, RNF213, RNF222, RNF43, RORA, RP1, RSAD2, RSPH3, RSPO2, RSRP1, RTN4R, RUFY4, RUNX3, RXFP1, S100A12, SACK1F, SALL1, SAMD9L, SAMSN1, SATB1, SBK2, SBK3, SC5D, SCARA5, SCD, SCGN, SCIN, SCNN1A, SCPEP1, SCRN1, SCUBE2, SDK2, SEC24B, SECISBP2L, SELPLG, SEMA3A, SEMA3C, SEMA3D, SEMA3E, SEMA6D, SENP7, SERPINB1, SERPINB12, SERPINF1, SESN1, SFRP2, SGCD, SGCG, SGPP1, SGTB, SH2D1A, SH2D1B, SH2D2A, SH2D6, SH3BGRL2, SHANK2, SHTN1, SIK2, SIPA1L2, SKAP1, SKI, SLA, SLA2, SLAMF1, SLC12A8, SLC13A2, SLC14A2, SLC15A2, SLC17A8, SLC18A2, SLC1A1, SLC24A2, SLC24A4, SLC25A48, SLC26A2, SLC26A5, SLC27A6, SLC2A9, SLC35D2, SLC35F3, SLC40A1, SLC45A1, SLC45A4, SLC46A3, SLC51A, SLC5A9, SLC6A4, SLC8A1, SLC9A2, SLC9A9, SMIM9, SMOC1, SMPD3, SMPDL3A, SNTB1, SORCS1, SORT1, SOWAHA, SOX9, SPAG8, SPATA1, SPATA18, SPI1, SPIC, SPNS3, SPON2, SPSB1, SPTBN1, SQLE, SREBF2, SRPX, SRRM4, SSTR2, ST14, ST6GALNAC2, ST8SIA1, STAP1, STARD13, STAT4, STEAP4, STK32C, STON2, STS, SVOPL, SYK, SYNGR3, SYT14, SYTL1, SYTL2, SYTL3, SYTL5, TAFA4, TAGAP, TARP, TAS2R7, TASL, TBC1D8, TBX21, TCF7, TEC, TECPR1, TEKT3, TENM1, TENM3, TENT5C, TEP1, TEX55, TF, TFCP2L1, TFEC, TGM3, THEMIS, THSD4, THSD7A, TIAM1, TIMD4, TIMP4, TLCD3B, TLL1, TLR2, TLR4, TLR7, TM4SF19, TMC3, TMC5, TMEM116, TMEM131L, TMEM132E, TMEM139, TMEM221, TMEM243, TMEM273, TMEM63C, TMEM72, TMEM86A, TMIGD2, TMPRSS5, TNFRSF18, TNFRSF25, TNFSF11, TNFSF13B, TNFSF8, TNIP3, TNXB, TOGARAM2, TOM1L1, TOPAZ1, TOX, TP53INP1, TP63, TRAF3IP3, TRAF5, TRAT1, TRIM29, TRIM36, TRNP1, TRPC5, TRPM6, TRPV6, TSPOAP1, TTC14, TTC29, TTC8, TTPA, TTR, TUBA3E, TXK, TXLNB, UBASH3A, UBXN11, UGT2A1, UGT8, ULK2, UNC5C, UNC5D, UNC79, UNC80, USF3, USP13, USP25, USP6, UTRN, VAV3, VILL, VIPR1, VIPR2, VLDLR, VWA3A, VWA3B, VWF, WASF3, WBP2, WDFY3, WDFY4, WDR27, WIPF3, WNT16, WNT2, WNT4, WNT8B, XCL1, XCR1, XDH, XIRP1, XK, XKRX, YBEY, ZAP70, ZBTB47, ZC3H12D, ZC3HAV1, ZDHHC23, ZEB2, ZFHX4, ZFYVE26, ZMAT4, ZNF185, ZNF385B, ZNF385D, ZNF469, ZNF488, ZNF831, ZNFX1, ZP1

Column: jf4c06867_si_001.xlsx-AFT_DEGs-down-1112
Genes (823): A4GNT, ACTA1, ACTA2, ACTG2, ADAM8, ADAMTS14, ADAMTS20, ADAMTS4, ADCY1, ADH1C, ADH6, ADRA1A, ADRA1D, ADRA2C, AEN, AFAP1L1, AGPAT1, AIMP2, AK1, AK5, AKR1B10, AKR1D1, ALDH1A1, ALYREF, AMN, AMY2A, ANGPTL4, ANKLE1, ANKRD1, APBA2, APLN, APLNR, APOA1, APOC3, AQP1, AQP4, AQP5, ARC, ARF5, ARHGAP19, ARHGEF39, ARID3C, ARMH4, ASIC1, ASIC4, ASIP, ATAD3B, ATF3, ATOH8, ATP7B, AURKB, AVPI1, B4GALNT4, BARD1, BARX1, BCHE, BCL2L15, BIRC5, BLM, BOLA3, BORA, BRCA1, BRCA2, BRINP3, BRIX1, BTF3, BUB1, BUB1B, C1QBP, C1QTNF3, C1orf53, CABP7, CALHM3, CAMK2A, CAPN14, CBX5, CCDC137, CCDC3, CCDC86, CCKBR, CCN2, CCNA2, CCNB1, CCNB3, CCNE2, CD248, CDC20, CDC45, CDC6, CDC7, CDCA3, CDCA7, CDH10, CDH19, CDK1, CDK2, CDK2AP2, CDK5R2, CDKN1C, CDKN3, CDT1, CEBPB, CELA3B, CENPA, CENPE, CENPF, CENPH, CENPI, CENPK, CENPL, CENPM, CENPN, CENPO, CENPP, CENPQ, CENPS, CENPW, CEP135, CEP55, CFC1, CHADL, CHCHD4, CHEK1, CHGA, CHLSN, CHRM2, CHST1, CHST15, CHTF8, CILP, CIP2A, CIT, CKAP2, CKS1B, CKS2, CLBA1, CLCN2, CLDN19, CLDN2, CLEC14A, CLEC3A, CLVS2, CNMD, CNTF, CNTN2, CNTNAP2, COL2A1, COL8A2, COL9A1, CORIN, CORO6, COX7C, CP, CPAP, CPSF1, CPSF4, CRB2, CREB3L3, CRMP1, CRYAB, CSDC2, CSF3, CSPG5, CSRP2, CTPS1, CTXN1, CXXC5, CYCS, CYP1A1, CYP24A1, CYP26B1, CYP27C1, CYYR1, DBF4B, DCK, DCTD, DEDD, DEPDC1B, DEPDC7, DES, DHFR, DIAPH3, DIPK1C, DIRAS1, DKC1, DKK3, DKK4, DLGAP3, DLGAP5, DLX5, DLX6, DMP1, DMRT1, DNA2, DNAJC9, DNMT3B, DONSON, DPEP1, DPYSL4, DSCC1, DSN1, DUSP4, DUT, E2F2, E2F7, ECT2, EDA2R, EDN1, EDN2, EEF1A2, EFCAB6, EFNA2, EGR4, EIF4EBP3, EIF5A, ELN, ELOF1, ELOVL4, EMB, EME1, EMG1, EMILIN1, ENDOU, ENGASE, EPHA2, EPHA5, ERCC6L, ERH, ERI2, ESM1, ESPL1, ETNK2, ETV4, EXO1, F8A3, FADS6, FAM107A, FAM110C, FAM163A, FAM43A, FANCA, FANCC, FANCD2, FANCE, FANCF, FANCG, FANCI, FANCL, FAT3, FBL, FBN3, FCN3, FEN1, FETUB, FGB, FGFR4, FGG, FKBP5, FLNC, FNDC5, FOSL2, FOXD3, FOXF1, FOXI2, FOXL1, FOXL2, FRMD5, FSCN1, FSTL5, FUZ, GABRA3, GABRD, GABRG3, GABRQ, GAMT, GAP43, GAS2L3, GATA4, GATA6, GBX2, GCH1, GCNA, GDF2, GDF6, GEMIN7, GFAP, GFRA4, GINS1, GINS2, GIPR, GJB2, GJB3, GJB5, GKN2, GLDN, GLP2R, GLRX, GNA14, GNAO1, GNG4, GPR142, GPR156, GPR158, GPR20, GPR26, GPR4, GPR85, GPRC5C, GPRIN1, GRB14, GREB1, GRIN3A, GRM4, GTPBP3, GTSE1, H2AZ1, H2AZ2, H3C10, H3C13, H4C2, HAND2, HASPIN, HAUS1, HBE1, HELLS, HEPACAM, HHIPL1, HINT1, HINT2, HMGB2, HMGB3, HMGN1, HMGN4, HMGN5, HMMR, HMX3, HOXA1, HOXD1, HOXD8, HOXD9, HPDL, HPGDS, HPX, HS3ST4, HS3ST6, HSD3B1, HSP90AB1, HSPB1, HSPB2, HSPB9, HTR1B, HYLS1, ID4, IER5L, IGF2BP1, IGSF11, IL13RA2, IL17REL, IL20RA, IL22RA1, IL6, IMP3, INHBA, INHBB, INIP, IRAK1BP1, ISL1, ISL2, ITGA8, ITPA, KBTBD12, KCND3, KCNE1, KCNE3, KCNH6, KCNIP2, KCNK12, KCNK15, KCNK17, KCNMB1, KCNT1, KIF11, KIF15, KIF18A, KIF18B, KIF20A, KIF20B, KIF23, KIF2C, KIF4B, KIFC1, KLHDC8A, KLHDC8B, KLHL30, KLHL35, KLHL4, KNL1, KNSTRN, KPNA2, KRT13, KRT14, KRT17, KRT18, KRT23, KRT24, KRT5, KRT7, KRT8, LAMA1, LAP3, LHCGR, LHFPL5, LHX2, LIG1, LINGO1, LIPC, LMNB2, LMOD1, LRP11, LRRC1, LRRC20, LRRC52, LRRC55, LRRC61, LRRC71, LRRN1, LRRN4, LSMEM1, LYAR, MAB21L2, MAB21L4, MAD2L1, MAD2L1BP, MALL, MAP1LC3C, MAP6, MARCKSL1, MASTL, MCAM, MCM2, MCM3, MCM4, MCM5, MCRIP2, MDK, MELK, METTL18, METTL24, MEX3A, MFAP2, MFAP3L, MFRP, MIS12, MLLT11, MLNR, MRNIP, MRPL12, MRPL17, MRPL50, MRPL55, MRPL57, MRPL9, MSX2, MT3, MTBP, MTCL3, MTFR2, MTHFD2, MXD3, MYCL, MYG1, MYL4, MYL9, MYLK3, MYLK4, MYO1A, MYOCD, MYOZ2, NACAD, NASP, NCAM2, NCAN, NCAPD2, NCAPD3, NCAPH, NCAPH2, NDC1, NDC80, NDP, NEFL, NEFM, NEK2, NES, NETO1, NFIA, NHP2, NIP7, NKAIN1, NKX1-1, NKX2-3, NKX3-2, NKX6-1, NMB, NME2, NMNAT2, NMRK2, NOP16, NOP56, NPM1, NPM2, NPM3, NPPC, NPTX2, NPW, NPY5R, NQO1, NRARP, NRG3, NRN1, NSA2, NT5DC4, NTM, NUDT1, NUDT16L1, NUF2, NUP35, OPTC, OSTN, OTX1, OXA1L, PA2G4, PALD1, PANX2, PAPPA2, PARPBP, PAX6, PAX7, PBK, PCBP3, PCDH12, PCP4L1, PDC, PDE12, PDGFB, PDLIM1, PFDN4, PGF, PGR, PHLDA2, PHOX2B, PIF1, PIGBOS1, PIM1, PIRT, PKMYT1, PKP1, PLA2G3, PLB1, PLK1, PLK4, PLP1, PLSCR5, POLA2, POLD1, POLE, POP5, POU3F1, POU3F4, PPIA, PPIL1, PPP1R14C, PPP1R1A, PPP1R1C, PRAG1, PRC1, PRCP, PRIM1, PRIM2, PRLH, PROCR, PROM2, PRPH, PRR11, PRR18, PRR7, PRRT3, PRRX1, PSMC3IP, PSRC1, PTCHD4, PTK6, PTMA, PTN, PTPRZ1, PTRHD1, PTTG2, PTX3, QPRT, RAB15, RACGAP1, RAD18, RAD51, RAD54B, RAD54L, RASL11B, RASSF10, RAX, RBFOX3, RBM8A, RBPMS, RCC1, RCL1, RELT, RFC2, RFC3, RFC4, RFC5, RGS7BP, RGS8, RHNO1, RHOBTB3, RIMS1, RIMS3, RIPPLY1, RLBP1, RNF207, RPA3, RPL10A, RPL12, RPL13, RPL17, RPL18A, RPL22L1, RPL23, RPL32, RPL35, RPL35A, RPL36, RPL4, RPLP2, RPS15, RPS15A, RPS2, RPS23, RPS27, RPS27A, RPS28, RPS29, RPS3, RPS6, RPSA2, RPUSD3, RRAD, RRM1, RRM2, RRP8, RRS1, RSPO4, RUMY1, RUNDC3A, RUNX2, S100A16, SACK1B, SACK1D, SACK1G, SAP30, SARM1, SCG5, SCHIP1, SCX, SELE, SELENOH, SEMA3F, SEPTIN3, SERPINB2, SERPINB5, SERPIND1, SEZ6, SEZ6L, SFN, SFR1, SFRP5, SGIP1, SGO1, SH3BP5L, SHCBP1, SHE, SINHCAF, SKA3, SKIDA1, SLBP, SLC15A1, SLC18A3, SLC25A34, SLC34A2, SLC35F1, SLC35F2, SLC6A15, SLIT1, SLITRK4, SMC2, SMIM18, SNCA, SNCAIP, SNRNP40, SNRPD1, SNRPE, SNRPF, SNRPN, SOCS3, SOST, SOX10, SOX11, SOX17, SOX8, SPAG5, SPATA17, SPATA22, SPC25, SPCS3, SPIRE2, SPOCK2, SRL, STC2, STMN1, STMN4, SUSD5, SYNC, SYNDIG1L, SYP, SYPL2, SYT1, SYT12, SYT13, TACR1, TAF10, TAGLN, TBXA2R, TCP11, TDP1, TEN1, TERF1, TEX47, TFAP2E, TGFB2, TGM4, THBS4, THOC3, TIMCC, TIMM10, TIMM13, TIMM8A, TIMM9, TK1, TM4SF1, TM4SF18, TM4SF4, TMEM171, TMEM174, TMEM18, TMEM196, TMEM215, TMEM258, TMEM272, TMEM45B, TMEM61, TMEM74, TMEM82, TMEM98, TMSB15B, TNC, TNFAIP6, TNFRSF14, TNFRSF6B, TNFSF15, TNMD, TNN, TNNC1, TNNC2, TNR, TOMM5, TOP2A, TP53, TPM1, TPM2, TPM4, TPX2, TRAIP, TRIP13, TRPC4, TTC9, TTK, TUBAL3, TUBB2A, TUBB2B, TUBB3, TULP1, TUSC1, TXN, TYMS, UBE2U, UHRF1, UNC5A, UPP1, UTP4, UTS2R, VASH2, VASP, VDR, VEPH1, VIP, VNN2, VTN, VWC2, VWDE, WDR76, WDR77, WFIKKN1, WNT9A, WT1, XNDC1N, XPNPEP2, ZAR1L

Column: jf4c06867_si_001.xlsx-ICP2_DEGs-up-3324
Genes (2046): A2M, A2ML1, AADAC, AASDH, AASS, ABCA1, ABCA12, ABCA13, ABCA2, ABCA9, ABCB11, ABCB9, ABCC10, ABCC3, ABCD2, ABCG2, ABHD12, ABHD18, ABHD2, ABHD3, ABI3BP, ABTB1, ABTB3, ACACA, ACAN, ACAP3, ACBD7, ACER2, ACER3, ACHE, ACKR3, ACOD1, ACOT12, ACOX1, ACP3, ACSBG1, ACSBG2, ACSS2, ACTBL2, ADAM11, ADAM22, ADAMDEC1, ADAMTS15, ADAMTS17, ADAMTS6, ADAMTS7, ADAMTS8, ADAMTSL2, ADCK5, ADCY1, ADGRB1, ADGRB2, ADGRG2, ADGRG4, ADGRL2, ADIPOQ, ADIPOR2, ADM, ADORA1, ADORA2A, ADTRP, AEBP2, AFAP1L1, AFF2, AFF4, AGGF1, AGO4, AGPAT2, AGR3, AGTR1, AGTRAP, AHNAK2, AHRR, AICDA, AKAP13, AKAP9, ALDH1A2, ALDH6A1, ALDOB, ALK, ALS2, AMBRA1, AMER2, AMH, AMOT, ANGPT2, ANGPTL1, ANGPTL5, ANGPTL7, ANK3, ANKRD1, ANKRD11, ANKRD12, ANKRD26, ANKRD50, ANKS1B, ANO4, ANO6, ANOS1, ANTKMT, ANXA11, AP1S3, AP3B2, APOA1, APOB, APOD, APOLD1, APP, APPL1, AQP7, AR, ARAP2, ARAP3, ARFGEF1, ARHGAP11B, ARHGAP20, ARHGAP21, ARHGAP22, ARHGAP25, ARHGAP26, ARHGAP36, ARHGAP45, ARHGAP6, ARHGEF38, ARHGEF6, ARID2, ARID3B, ARID4A, ARID4B, ARK2C, ARMC9, ARMH1, ARR3, ARRDC3, ARRDC4, ARSG, ARSK, ASAH1, ASAP1, ASAP2, ASB14, ASB2, ASCL2, ASCL3, ASIC5, ASMT, ASPHD1, ATAD2B, ATCAY, ATF3, ATG13, ATG2A, ATG4A, ATG7, ATOSA, ATP1B1, ATP1B4, ATP2A3, ATP2C2, ATP6AP2, ATP6V0A4, ATP6V0D2, ATP6V0E1, ATP6V1A, ATRN, ATRX, AVP, AXDND1, AXIN2, AZIN2, B4GALT1, BACH1, BAG5, BAIAP2, BARX2, BATF, BATF3, BAZ2B, BBOF1, BBS7, BCKDHB, BCL11A, BCL2L11, BCL6, BCO1, BCOR, BCR, BDP1, BEAN1, BEND6, BEST1, BHLHE40, BHLHE41, BIN2, BIRC2, BLOC1S3, BLTP1, BMF, BMP5, BMP6, BMPR1B, BNIP3, BNIP3L, BOC, BOD1L1, BRAF, BRD1, BRINP2, BRWD3, BSN, BST1, BTBD7, BTG2, C11orf16, C11orf97, C17orf58, C19orf44, C1QL1, C1QTNF4, C1orf167, C1orf210, C2, C20orf173, C2orf72, C3orf18, C4A, C5, C5AR1, C6orf132, C6orf62, C8orf34, CA12, CA2, CA9, CABYR, CACNA1S, CACNA2D1, CACNA2D2, CACNA2D4, CACNB2, CACNB4, CACNG2, CACNG5, CADM1, CADM2, CALB1, CALCR, CALHM4, CALR3, CAMK1D, CAMK2N1, CAMK4, CAMKV, CAPN13, CAPN5, CAPN6, CAPSL, CARD10, CASP8AP2, CASR, CASS4, CAST, CAVIN3, CBS, CBX4, CBX7, CBY2, CCDC122, CCDC13, CCDC134, CCDC141, CCDC148, CCDC160, CCDC166, CCDC181, CCDC3, CCDC39, CCDC57, CCDC66, CCDC71, CCDC82, CCDC91, CCDC9B, CCL1, CCL20, CCN1, CCN2, CCNG2, CCNL1, CCNYL1, CCR4, CCSER1, CCSER2, CD244, CD247, CD274, CD28, CD36, CD38, CD44, CD81, CD82, CD83, CD86, CD99L2, CDC34, CDCP2, CDH13, CDH17, CDH4, CDH7, CDIPT, CDK15, CDK19, CDK6, CDKL2, CDKL5, CDKN1B, CDKN2C, CEBPA, CECR2, CELA1, CELA2A, CEP162, CEP85L, CEP95, CERCAM, CERS1, CERT1, CETP, CFAP221, CFAP251, CFAP263, CFAP43, CFAP44, CFAP57, CFAP58, CFAP74, CFAP92, CFAP96, CFH, CGNL1, CHAC1, CHD5, CHGA, CHIC2, CHL1, CHM, CHODL, CHRNA4, CHST1, CHST10, CHST13, CIB3, CIDEA, CIDEC, CISH, CKAP5, CKB, CLASP1, CLCN5, CLCN6, CLDN12, CLIC5, CLIP1, CLK2, CLK4, CLMN, CLRN1, CLRN3, CLVS2, CLYBL, CMKLR1, CMTM4, CMTM8, CNTN1, CNTN2, CNTNAP2, COCH, COG7, COL19A1, COL20A1, COL21A1, COL25A1, COL26A1, COL28A1, COL4A1, COL4A2, COL4A3, COL4A4, COL6A1, COL6A2, COL6A3, COL6A6, COL8A1, COLEC11, COLQ, COP1, CP, CPB1, CPE, CPEB2, CPEB4, CPN2, CPNE4, CPNE8, CPQ, CPXM1, CRAMP1, CRB1, CREB5, CREBRF, CREBZF, CRIP1, CRMP1, CROT, CRYBG2, CRYBG3, CSF1, CSF1R, CSMD1, CSMD3, CSPG4, CSPP1, CSRNP1, CSRP1, CSTA, CTC1, CTH, CTPS2, CTSA, CTSB, CTSK, CTSV, CTTNBP2, CTXN1, CUBN, CUX1, CX3CR1, CXXC5, CYB5A, CYBA, CYBB, CYFIP2, CYLD, CYP26B1, CYP2D6, CYP46A1, CYP51A1, CYSLTR1, CYTH3, DACH1, DCLK1, DCLRE1C, DCP1A, DCX, DDB2, DDHD1, DDIAS, DDX4, DDX6, DDX60, DEF6, DENND2D, DENND3, DENND4A, DENND4C, DENND5A, DENND6B, DEPTOR, DESI2, DGKD, DGKH, DGKI, DHRS7, DIO3, DIP2A, DIP2C, DIPK1B, DISP1, DKK2, DLK1, DLL1, DMP1, DMXL1, DNAAF11, DNAAF9, DNAH10, DNAH12, DNAH3, DNAH5, DNAH7, DNAH8, DNAJB13, DNAJC13, DNASE2B, DNM3, DNTT, DOCK11, DOCK4, DOCK5, DOCK9, DOK7, DOP1B, DOT1L, DPP10, DPP6, DRAXIN, DRC1, DRD3, DRD4, DSCAM, DST, DTNA, DUSP1, DYNC2H1, DYNC2I1, DYRK2, E4F1, EBF3, ECM1, EDA, EDIL3, EEF1A2, EEIG1, EFCAB14, EFCAB5, EFHD1, EGFL7, EGLN3, EHBP1, EIF1B, EIF2AK3, EIF3A, EIF4E3, ELF3, ELFN2, ELK4, ELOVL2, ELOVL6, ELOVL7, EMB, EMID1, EML6, EN2, ENDOU, ENO2, ENO4, ENPP2, ENPP4, ENTPD4, EPAS1, EPB41, EPB41L2, EPB41L3, EPB41L4B, EPB42, EPDR1, EPG5, EPGN, EPHA4, EPN2, EPS15L1, EPS8L2, EPX, ERCC6L2, ERCC8, ERG, ERICH3, ERICH6B, ERO1B, ESCO1, ESR1, ESR2, ESRP2, ESRRG, ESYT3, ETNPPL, ETS1, ETS2, EVI2B, EVL, EVPL, EXOC6, EXTL1, EYA4, F13A1, F2, F5, FAAH, FABP3, FABP4, FABP9, FAM117B, FAM13A, FAM184B, FAM199X, FAM219A, FAM234B, FAM3C, FAM78B, FASLG, FASN, FAXDC2, FBLN2, FBN3, FBXL20, FBXL3, FBXL5, FBXO15, FBXO32, FBXO4, FCGBP, FCHSD1, FCHSD2, FDFT1, FDXACB1, FER1L6, FERD3L, FEZ1, FEZF2, FGF13, FGF14, FGF16, FGF18, FGFBP1, FGFR3, FHAD1, FHIP1A, FHL1, FHL2, FIG4, FILIP1L, FLNA, FLRT3, FLT1, FLVCR2, FMOD, FMR1, FNBP1L, FNIP1, FOLR3, FOXJ3, FOXO3, FOXO6, FOXP2, FRK, FRMD4B, FRMD8, FRMPD3, FRMPD4, FRRS1L, FRZB, FST, FSTL1, FSTL5, FTO, FUCA1, FUCA2, FYB1, FZD5, G0S2, GAB1, GAB3, GABARAPL1, GABRA4, GABRA5, GABRD, GABRR3, GAL, GALNT15, GALNT18, GALNT2, GALNT3, GALNT6, GALNT9, GAP43, GAPVD1, GAREM1, GASK1B, GATA2, GBE1, GBF1, GC, GCC2, GCNT4, GDAP1L1, GDF3, GDF9, GDNF, GEM, GFOD1, GFRA2, GGT7, GHRH, GIPR, GJA5, GJA8, GJC2, GJD4, GLDC, GLI1, GLIS1, GLO1, GLP2R, GLRX, GLUL, GM2A, GMNC, GNAL, GNAS, GNS, GOLGA1, GOLGA2, GOLGA3, GOLGA4, GOLGA5, GOLGB1, GOPC, GORASP2, GOSR1, GPATCH3, GPBP1L1, GPCPD1, GPHN, GPLD1, GPM6B, GPNMB, GPR107, GPR137C, GPR141, GPR146, GPR156, GPR183, GPR50, GPR65, GPR75, GPRC5A, GPRC5B, GPT2, GRAMD2A, GRAP2, GREM1, GRHL1, GRIA1, GRIK1, GRIK2, GRIN2A, GRIP2, GRK3, GRK7, GRM4, GRM8, GRPEL2, GSTA4, GTF2H2, GTPBP2, GUCY1A2, GYPC, GZF1, GZMA, GZMK, H2BC17, H6PD, HAO1, HAPLN1, HARBI1, HAS3, HAVCR1, HBP1, HCN2, HCN3, HEATR5A, HEBP2, HECTD1, HECTD2, HECW1, HECW2, HELZ, HEPH, HERC3, HERPUD1, HES4, HEXA, HEY1, HFM1, HGD, HHATL, HHIP, HID1, HIF1A, HIPK2, HIPK3, HIVEP1, HIVEP3, HK1, HMCN1, HMGCR, HMGCS1, HOOK1, HOXA3, HOXB1, HOXB2, HOXD11, HRH3, HS3ST3A1, HS3ST6, HS6ST2, HSD17B3, HSD17B7, HSPA2, HSPA5, HTR2B, HTR3A, HTR7, HTT, HVCN1, HYAL1, HYCC2, HYDIN, IBTK, ICE1, IDUA, IER3, IFIT5, IFNGR2, IFRD1, IFT140, IGF1R, IGF2BP2, IGFALS, IGFN1, IGSF11, IGSF9B, IL10RB, IL12B, IL13RA1, IL21R, IL22RA2, IL2RA, IL36R, IL4I1, ILRUN, IMPA2, IMPACT, ING1, INHBA, INHBE, INPP1, INPP5F, INSIG1, INSR, IP6K3, IQCE, IQGAP2, IQSEC1, IRAG1, IRF2, IRF5, IRF8, ISLR2, ITCH, ITFG2, ITGA1, ITGB2, ITGBL1, ITIH3, ITIH5, ITM2A, ITM2C, ITPRIP, ITSN2, JAG2, JARID2, JAZF1, JCAD, JMY, JPH2, KAT2B, KAT6A, KAT8, KAZN, KBTBD12, KBTBD8, KCND2, KCNE1, KCNE2, KCNE4, KCNH1, KCNH2, KCNH5, KCNIP4, KCNJ4, KCNN1, KCNN2, KCNQ1, KCNQ2, KCNT2, KCTD12, KCTD16, KCTD20, KCTD9, KDELR3, KDF1, KDM4A, KDM4B, KDM7A, KDR, KIAA0040, KIAA0232, KIAA0319L, KIAA0408, KIAA0513, KIAA0753, KIAA1217, KIAA1958, KIF16B, KIF21B, KIF26B, KIF3A, KIF9, KLB, KLF12, KLF13, KLF15, KLF4, KLF9, KLHL11, KLHL21, KLHL24, KLHL38, KLHL42, KMT2A, KMT2C, KMT2E, KRT80, KSR1, KTN1, L2HGDH, L3HYPDH, LACC1, LACTBL1, LAD1, LAMB2, LAMC1, LAMP1, LAPTM5, LARP4B, LATS2, LBP, LCAT, LCN15, LCORL, LCP2, LDLRAD1, LECT2, LEKR1, LEPR, LFNG, LGALS3, LGALS8, LGMN, LHFPL1, LHFPL3, LHFPL5, LIF, LIG4, LIM2, LIN28A, LIN54, LIPE, LIPH, LMBR1, LMLN, LMO3, LMOD3, LMTK1, LOC102724197, LONRF2, LOX, LOXL1, LOXL2, LPCAT1, LPGAT1, LPIN1, LRCH2, LRGUK, LRIT1, LRIT2, LRMDA, LRP1, LRP12, LRP1B, LRP2, LRP4, LRP5, LRRC23, LRRC58, LRRC73, LRRC75A, LRRFIP1, LRRN2, LRTM2, LSAMP, LTBP1, LTBP2, LTK, LTN1, LVRN, LY6E, LY75, LY96, LYG2, LYRM9, LYST, LYZ, LZTS3, MADD, MAFB, MAFG, MAML1, MAMLD1, MANBA, MAP1A, MAP3K2, MAP3K3, MAP3K5, MAP3K8, MAP3K9, MAPK10, MAPK13, MAPK8IP3, MAPKAPK3, MAPKAPK5, MARF1, MARVELD3, MASP2, MAST4, MATN4, MB, MBD5, MBOAT1, MBP, MBTD1, MC5R, MCAM, MCCC1, MCF2L, MCF2L2, MED12L, MED13L, MED15, MEF2A, MEF2C, MEF2D, MEIG1, MEIS1, MEP1A, MEP1B, METRN, METRNL, MFAP3L, MFAP5, MFSD1, MGAM, MGAT3, MGLL, MICAL1, MICALL1, MID1IP1, MID2, MILR1, MINAR1, MITF, MKNK2, MLH1, MLPH, MMP23B, MMP7, MMP9, MOB3C, MOG, MPEG1, MPHOSPH6, MPHOSPH8, MPHOSPH9, MPL, MPP4, MPPE1, MPPED1, MPZL3, MRC1, MRC2, MRPS6, MSANTD1, MSC, MSH4, MSMO1, MST1, MT4, MTCL2, MTERF2, MTFR1, MTFR1L, MTMR11, MTMR12, MTMR2, MTMR7, MTNR1A, MTO1, MTOR, MTTP, MTUS2, MUC2, MYH11, MYH7, MYLIP, MYLK3, MYO16, MYO1D, MYO1E, MYO3A, MYO3B, MYO5A, MYO5C, MYO7A, MYOT, MYPN, MYSM1, NAA38, NADK, NADSYN1, NANP, NAPB, NAV2, NBEAL2, NCBP3, NCOA1, NCOA2, NCOA4, NCOR1, NCS1, NDEL1, NDRG1, NDST3, NDUFAF6, NEBL, NECAB2, NECTIN1, NEDD9, NEIL2, NEIL3, NEK10, NEK4, NEK5, NELL2, NEUROD4, NEUROD6, NFATC2, NFKBIA, NFKBIZ, NFX1, NHLRC2, NHLRC3, NHS, NIBAN1, NID1, NIM1K, NIPAL4, NKPD1, NKTR, NMS, NMT2, NMU, NOG, NOS1AP, NOS2, NOTCH2, NPAS3, NPC2, NPNT, NPPA, NPRL3, NPTX1, NPTXR, NQO1, NQO2, NR1D1, NR1D2, NR3C1, NR4A1, NR4A2, NR4A3, NR5A2, NR6A1, NRAP, NRCAM, NRDE2, NRF1, NRIP1, NRIP2, NRP2, NRTN, NSD2, NSG2, NSMAF, NTNG1, NTRK3, NTS, NUB1, NUDT6, NXPH1, NXPH2, NYX, OAZ1, OBSCN, OCA2, OCSTAMP, ODAD2, OGA, OGDHL, OGN, OIT3, OLAH, OLFM4, OLFML2B, OMG, ONECUT1, OR8D4, OSBP2, OSBPL11, OSBPL3, OSBPL8, OSER1, OTOS, OTUD1, OTUD7B, OVCH1, OVOL3, OXR1, P3H2, P4HA3, P4HB, P4HTM, PABPC1, PACSIN3, PADI3, PAG1, PAK2, PALM2AKAP2, PALMD, PAN3, PANK4, PAPOLG, PAPPA2, PARD6B, PAX2, PCCA, PCDH1, PCDH20, PCDH7, PCDHGC5, PCF11, PCGF3, PCLO, PCM1, PCMTD1, PCMTD2, PCSK1, PCSK2, PCYT1B, PDCD1LG2, PDE1B, PDE3B, PDE4B, PDE4DIP, PDE6B, PDE6C, PDE8B, PDGFA, PDGFB, PDGFRB, PDK3, PDK4, PDLIM5, PDP1, PDPN, PDXDC1, PDXK, PDXP, PELI2, PELI3, PER2, PER3, PFKFB3, PFKFB4, PGF, PGM1, PHEX, PHF13, PHLDB2, PHOSPHO1, PHRF1, PIAS1, PIAS2, PIK3AP1, PIK3R1, PIK3R6, PIM3, PIP4P2, PIP5K1B, PITPNA, PITPNM2, PITX3, PKD1, PKD1L2, PKD2L1, PKD2L2, PLA2G10, PLA2G15, PLA2G4F, PLA2R1, PLAC9, PLAG1, PLAT, PLBD2, PLCXD2, PLEKHA6, PLEKHB2, PLEKHD1, PLEKHF1, PLEKHG7, PLEKHM3, PLEKHO2, PLET1, PLG, PLIN2, PLIN5, PLK3, PLP1, PLPP1, PLSCR5, PLXDC1, PLXNA1, PLXNA4, PLXNB2, PLXND1, PMP22, PNISR, PNPLA1, PNPLA2, PNPLA8, POLB, POLR3G, POU2F1, POU6F1, PP2D1, PPARD, PPARG, PPDPFL, PPFIA2, PPFIA4, PPM1A, PPM1L, PPP1R12A, PPP1R13B, PPP1R14C, PPP1R3A, PPP1R3B, PPP1R3C, PPP1R3G, PPP2CA, PPP2R2C, PPP2R5A, PPP3CA, PPP4R4, PPP6R3, PRCP, PRDM1, PRDM5, PRDX4, PREX2, PRIMA1, PRKAB2, PRKACA, PRKAR2B, PRKCQ, PRLH, PRLR, PRMT1, PRMT2IP, PRNP, PROC, PRODH, PRODH2, PROKR1, PROSER2, PROX2, PRPF18, PRPH2, PRR15, PRR33, PRRC1, PSAP, PSD3, PTBP2, PTBP3, PTCH2, PTDSS2, PTGFRN, PTN, PTPN21, PTPN3, PTPN6, PTPRB, PTPRC, PTPRD, PTPRE, PTPRF, PTPRM, PURA, PXDNL, QRFPR, QSOX2, QTMAN, RAB17, RAB28, RAB29, RAB30, RAB31, RAB33B, RAB39A, RAB3GAP2, RAB40B, RAB43, RAD21L1, RAF1, RALGAPA2, RALGPS1, RAP1GAP2, RAPGEF1, RAPGEF2, RAPGEF3, RASA2, RASA4B, RASD1, RASGEF1B, RASGRP3, RASSF2, RASSF3, RASSF5, RBFOX1, RBM17, RBM26, RBM47, RBP7, RBPJ, RBPMS2, REC8, REDIC1, REEP3, REL, REV1, REV3L, RFFL, RFX3, RGMA, RGMB, RGS19, RGS3, RGS4, RGS9, RHAG, RHCE, RHOB, RHOBTB1, RHOBTB3, RHOG, RHOQ, RHOU, RHPN1, RIC1, RIN2, RIPK2, RIPK3, RIPOR2, RMC1, RNF144A, RNF145, RNF150, RNF152, RNF166, RNF19A, RNF19B, RNF212B, RNF213, RNF217, RNF24, RNF32, RNF43, RNMT, RNPC3, ROPN1L, ROS1, RP1, RPGR, RPS6KA5, RPS6KA6, RRAD, RREB1, RSAD2, RSPH1, RSPH10B, RSPRY1, RSRC2, RSRP1, RTKN2, RTTN, RUBCNL, RUNX1T1, RUSC2, RYBP, RYR2, S100Z, SACK1B, SACK1F, SALL1, SAMD12, SAMD8, SAXO1, SBF2, SC5D, SCARB1, SCARF1, SCD, SCG3, SCIN, SCLT1, SCN11A, SCN3A, SCNN1G, SCRIB, SCRN1, SCTR, SCUBE1, SCUBE2, SCUBE3, SDC2, SDC4, SDK1, SDK2, SEC14L1, SEC16A, SEC24A, SEC24D, SECISBP2L, SEMA3E, SEMA4B, SEMA6A, SENP2, SENP7, SERINC2, SERPINB1, SERPIND1, SERPINH1, SERTAD2, SERTM2, SESN3, SETD4, SFI1, SFT2D2, SFXN1, SFXN3, SGCD, SGIP1, SGK2, SGO2, SGPL1, SGSM2, SH2B1, SH2D1A, SH2D3C, SH2D4B, SH3BGR, SH3BGRL, SH3BP4, SH3BP5, SH3GL2, SH3GLB2, SH3PXD2B, SHANK2, SHISA9, SHISAL2A, SHPRH, SIK1, SIK2, SIM2, SIPA1L2, SIX5, SKI, SLA2, SLAMF1, SLC12A1, SLC12A2, SLC12A4, SLC13A1, SLC13A3, SLC13A4, SLC15A2, SLC16A1, SLC16A13, SLC16A3, SLC16A5, SLC16A9, SLC19A2, SLC1A1, SLC22A23, SLC22A4, SLC22A5, SLC23A2, SLC24A1, SLC24A2, SLC24A4, SLC24A5, SLC25A25, SLC25A29, SLC25A42, SLC26A3, SLC26A9, SLC28A3, SLC29A4, SLC2A14, SLC2A9, SLC30A6, SLC30A9, SLC35A5, SLC35D4, SLC35E1, SLC35F4, SLC35H1, SLC37A1, SLC38A6, SLC39A13, SLC3A1, SLC41A1, SLC44A1, SLC45A1, SLC45A4, SLC49A3, SLC4A10, SLC4A4, SLC4A8, SLC5A3, SLC5A7, SLC5A9, SLC66A1, SLC6A17, SLC6A18, SLC6A19, SLC6A2, SLC71A1, SLC7A5, SLF2, SLIT1, SLIT2, SLK, SLN, SMARCA1, SMARCA2, SMCO3, SMIM38, SMOX, SNAP47, SNAP91, SNTB1, SNTG1, SNX10, SNX16, SNX18, SNX29, SNX30, SOAT1, SON, SOST, SOX10, SOX6, SOX7, SP1, SP3, SPAG9, SPARCL1, SPATA1, SPATA7, SPEG, SPG11, SPI1, SPMIP2, SPP1, SPRY3, SPTBN1, SPTY2D1, SQOR, SRCIN1, SRD5A2, SRPX, SRRM1, SRRM4, SRSF4, SSBP2, SSH1, SSPN, ST18, ST3GAL1, ST3GAL5, ST6GAL1, ST6GALNAC1, ST6GALNAC6, ST8SIA4, ST8SIA5, ST8SIA6, STAP1, STARD3NL, STARD4, STARD9, STAT4, STC2, STK10, STK17B, STK24, STK26, STK38L, STK40, STKLD1, STMN3, STXBP1, STXBP5L, STYK1, SUCO, SUFU, SULT1B1, SUMF1, SUSD1, SUSD3, SUSD5, SVIL, SVOPL, SYBU, SYCE3, SYCP1, SYCP2, SYCP2L, SYCP3, SYDE2, SYN2, SYN3, SYNGAP1, SYNGR3, SYNM, SYNRG, SYPL1, SYT1, SYT17, SYT2, SYT6, SYTL1, TACSTD2, TAF1D, TAF5, TAFA2, TAFA3, TAGLN3, TALDO1, TAPT1, TAS1R1, TASL, TAX1BP1, TBC1D1, TBC1D15, TBC1D4, TBC1D9B, TBX18, TBX19, TBX22, TBX3, TBXT, TCF4, TCF7, TCF7L2, TCIRG1, TDRD1, TDRD7, TDRD9, TEAD3, TEC, TECPR1, TECTA, TEF, TEK, TENM2, TENT5C, TESK2, TESMIN, TESPA1, TET2, TEX11, TEX14, TF, TFAP2C, TFAP2E, TFCP2L1, TGFBR3, TGFBRAP1, TGM2, TGM3, TGM4, TGM6, THBS2, THRSP, THSD7A, TIA1, TIAM1, TIE1, TIMD4, TIMP3, TIMP4, TIPARP, TLCD3B, TLDC2, TLR4, TLR5, TM4SF19, TM7SF3, TMBIM1, TMC1, TMC5, TMEM106B, TMEM116, TMEM121, TMEM123, TMEM144, TMEM151B, TMEM181, TMEM183A, TMEM200C, TMEM213, TMEM243, TMEM255A, TMEM266, TMEM45A, TMEM50B, TMEM51, TMEM52, TMEM52B, TMEM53, TMEM86A, TMEM9, TMF1, TMIE, TMIGD1, TMLHE, TMPRSS11F, TMPRSS15, TMPRSS4, TMTC1, TMX1, TNFAIP2, TNFAIP3, TNFRSF13C, TNFRSF21, TNFRSF25, TNFRSF4, TNFSF13B, TNFSF15, TNFSF4, TNN, TNNI3K, TNNT3, TNRC18, TNRC6C, TNS1, TOPAZ1, TOPORS, TOR2A, TOX, TOX2, TP53INP2, TP53TG5, TPCN2, TPD52, TPH1, TPP1, TPPP2, TPST1, TRAF1, TRAF6, TRAF7, TRAM2, TRANK1, TRARG1, TRAT1, TRIB2, TRIM10, TRIM2, TRIM23, TRIM25, TRIM33, TRIM65, TRIP11, TRMU, TRNAU1AP, TRPM1, TRPV1, TRPV2, TRPV6, TSC22D1, TSC22D4, TSKU, TSPAN13, TSPEAR, TTC16, TTC3, TTLL9, TUBA3E, TUBD1, TUSC3, TUT4, TUT7, TXNDC16, TYR, UACA, UBAP1, UBASH3A, UBASH3B, UBE2E3, UBE2H, UBL3, UBN2, UBTD2, UBXN2A, UCK1, UFL1, UGCG, UGP2, UHMK1, ULK1, UNC13B, UNC5B, UNK, UNKL, UPB1, UPK3A, UPRT, UROC1, USF3, USP2, USP25, USP30, USP40, USP44, USP49, USP53, USP6, UST, UTRN, UVRAG, VAMP1, VAPA, VAV2, VAV3, VCAN, VCPIP1, VIM, VPS37B, VRK3, VSIG10L, VSTM2B, VSTM5, VTN, VWDE, WASF3, WASHC2C, WBP2, WBP4, WDFY2, WDR17, WDR25, WDR31, WDR37, WDR41, WDR48, WDR62, WFDC1, WFIKKN2, WIPF3, WNK1, WNK2, WNT4, WNT7A, WNT8B, WNT9A, WSB1, WSCD2, WTIP, WWC1, WWP1, XCR1, XDH, XKR4, XKR6, XRRA1, YBX3, YOD1, YPEL1, YPEL5, YTHDC1, YTHDC2, ZAR1L, ZBBX, ZBTB20, ZBTB21, ZBTB32, ZBTB34, ZBTB37, ZBTB41, ZBTB44, ZBTB49, ZC2HC1B, ZC3H8, ZDHHC8, ZEB1, ZFAND5, ZFAND6, ZFC3H1, ZFHX4, ZFP36L1, ZFYVE26, ZFYVE28, ZNF185, ZNF280D, ZNF292, ZNF318, ZNF423, ZNF750, ZNF839, ZP2, ZPLD1
